Paper: PMC11891763
Gene lists read by software from the paper's tables and supplementary files (Rummagene). Names were converted to human gene symbols, whatever the organism studied; row order is not kept.

Column: ENE-32-e70098.nxml-TABLE_1-Gene; ENE-32-e70098-s001.docx-0-Gene
Genes (6): GNAL, KMT2B, SGCE, THAP1, TOR1A, VPS16
